Paper: PMC12132886
Source: Rummagene, which extracts columns of genes from supplementary tables. Genes are given as human symbols even where the study used another organism, and not in the table's order.

Column: JAH3-14-e037921.nxml-Table_3-Gene
Genes (11): CBS SLC5A3 ATP6V0A2 TGFB3 NEXN DYSF CYP7B1 OAT ADAMTSL4 COL3A1 SMAD3

Column: JAH3-14-e037921-s001.pdf-0-Gene
Genes (36): COL5A2 COL3A1 COL5A1 ATP7A CBS C1R COL12A1 ARIH1 FBN1 FKBP14 B3GALT6 FBLN5 ATP6V1E1 COL11A1 ATP6V0A2 COL1A2 ADAMTS2 COL1A1 EMILIN1 ACTA2 C1S COL2A1 ADAMTS10 ELN DLG4 EFEMP2 BGN EFEMP1 DSE ADAMTS17 AEBP1 CHST14 ALDH18A1 ABL1 B4GALT7 FBN2

Column: JAH3-14-e037921-s001.pdf-1-FLNA
Genes (41): HCN4 PLOD3 PTDSS1 TGFBR1 TNXB PLOD1 SKI SLC39A13 KCNMA1 PCGF2 MYLK LTBP4 NOTCH1 SLC2A10 FOXE3 THSD4 SMAD4 RIN2 SMAD2 IPO8 PRDM5 LTBP1 NPR3 PRKG1 TGFB3 SMAD3 PDGFRB COL6A1 ADAMTSL2 MYH11 ATP6V1A MED12 TGFB2 PYCR1 GORAB LOX JAG1 ZNF469 TGFBR2 LTBP3 COL6A3

Column: JAH3-14-e037921-s001.pdf-2-MAPK8
Genes (38): ROBO4 HTRA1 LTBP2 ERBB4 COL4A1 FLNC P4HA1 ITGA1 ECM1 LRP1 POC1B MAT2A KCNE2 PHACTR1 SESN3 KCNJ2 ABCB1 PIEZO2 CACNA1C FGGY FAM76B TLN1 MRPS6 HDLBP COL4A2 AFAP1 PI4K2A COL6A2 ZNF827 SYN3 ABCC6 HEY2 ADAMTSL4 F3 ATP2B1 MFAP5 TIMP3 SMAD6

Column: JAH3-14-e037921-s001.pdf-3-LMNA
Genes (11): B3GAT1 TNS1 ADRB1 P3H1 SH3PXD2B LMCD1 CRTAP BAG3 ADRB2 GRK5 TGM2
